Source: Rummagene, which extracts columns of genes from supplementary tables. Genes are given as human symbols even where the study used another organism, and not in the table's order.

Genes (1927): A4GALT, AACS, ABCA1, ABCA10, ABCA6, ABCA8, ABCA9, ABCE1, ABCF2, ABCF3, ABHD14A, ABHD14B, ABI3BP, ABL1, ABL2, ABLIM1, ACAA2, ACAP3, ACER3, ACKR2, ACKR3, ACKR4, ACLY, ACOX1, ACOX3, ACP5, ACSF3, ACSL5, ACTMAP, ACVR2A, ACVRL1, ADA, ADAM15, ADAM33, ADAMTS15, ADAMTS16, ADAMTS3, ADAMTS4, ADAMTS5, ADAMTSL1, ADAMTSL2, ADAMTSL4, ADD3, ADGRL1, ADH1B, ADISSP, ADM, AEBP1, AEN, AFAP1, AFDN, AGAP3, AGO1, AGO2, AGPAT2, AHCTF1, AHCYL1, AHNAK, AHNAK2, AHR, AK1, AK4, AKAP12, AKAP8, AKR1A1, AKR1B1, AKR1C1, AKR1C2, AKR1C3, AKR7A2, ALAD, ALAS1, ALDH18A1, ALDH1A1, ALDH1A2, ALDH1A3, ALDH3A2, ALDH6A1, ALG2, ALG8, ALKAL2, ALKBH3, ALKBH5, AMD1, AMMECR1, AMZ2, ANGPTL1, ANGPTL4, ANK2, ANKH, ANKRD13B, ANKRD17, ANKRD53, ANKRD9, ANPEP, ANXA1, ANXA2, ANXA4, AOX1, AP5B1, APBB1IP, APCDD1, APOD, APOL1, APOL2, APP, APPL1, AQP3, AR, ARAP1, ARF4, ARF6, ARFGAP1, ARFIP2, ARHGAP12, ARHGAP21, ARHGAP32, ARHGDIA, ARHGEF10L, ARHGEF2, ARID5A, ARIH1, ARL4A, ARL4D, ARRDC1, ARRDC3, ARSA, ASCC3, ASPH, ATF3, ATF5, ATF6, ATG10, ATG2B, ATG7, ATL1, ATP13A1, ATP13A3, ATP1A1, ATP1B3, ATP5MF, ATP6V0A1, ATXN3, ATXN7L1, AUH, AUTS2, AVIL, AVPI1, B3GALT6, B3GAT3, B4GALT1, B4GALT5, BACE2, BACH2, BAG3, BAG5, BAIAP2, BAMBI, BAZ1A, BBS4, BCL10, BCL2, BCL3, BCL9, BCO2, BCR, BDH2, BDKRB1, BDKRB2, BET1, BHLHE40, BHLHE41, BHMT2, BICC1, BIN1, BIN3, BIRC3, BIVM, BLOC1S1, BLOC1S4, BLTP3B, BLVRB, BMP1, BMP4, BMP7, BMS1, BNC2, BOC, BOD1, BRD7, BROX, BST1, BST2, BTAF1, BTBD19, BTG2, BTN3A1, BTN3A3, BZW1, BZW2, C11orf24, C11orf96, C16orf89, C17orf58, C1GALT1, C1GALT1C1, C1QTNF3, C1R, C1S, C1orf21, C22orf39, C2orf69, C3, C6orf132, C7, CACNB4, CAD, CADM3, CADPS2, CALHM2, CALU, CAMK1D, CAMTA2, CANT1, CAPG, CAPN5, CAPRIN1, CAPRIN2, CARS1, CASP3, CASP4, CASP6, CBLB, CBR3, CCAR2, CCDC122, CCDC127, CCDC149, CCDC159, CCDC167, CCDC28B, CCDC59, CCDC6, CCDC69, CCDC71L, CCDC80, CCDC9, CCDC97, CCL2, CCL26, CCN1, CCN5, CCNL1, CCNT1, CCNY, CCZ1, CD200, CD248, CD276, CD320, CD34, CD44, CD47, CD55, CD63, CD74, CDC25B, CDC34, CDC42BPB, CDC42SE1, CDC50B, CDH23, CDK13, CDK14, CDK16, CDKAL1, CDKN1A, CDKN2C, CDON, CDR2L, CDV3, CEBPB, CEBPG, CEBPZ, CELF2, CENPW, CEP126, CEP152, CERCAM, CERK, CERS4, CFAP69, CFD, CFH, CFI, CGNL1, CGREF1, CGRRF1, CH25H, CHADL, CHAMP1, CHD2, CHD3, CHIC2, CHID1, CHMP1A, CHMP3, CHMP4B, CHPF, CHRDL1, CHST7, CIC, CILP, CISH, CIZ1, CKAP4, CKS2, CLCF1, CLCN5, CLDN11, CLEC11A, CLEC16A, CLEC2B, CLEC3B, CLIC2, CLIC3, CLINT1, CLIP1, CLIP4, CLK1, CLMP, CLPTM1, CLSTN3, CMBL, CMTM3, CNOT1, CNOT12, CNOT4, CNPY4, CNTFR, CNTN4, COASY, COG8, COL14A1, COL16A1, COL1A1, COL1A2, COL3A1, COL4A4, COL5A1, COL5A2, COL6A1, COL6A2, COL6A3, COL8A2, COLEC12, COLGALT1, COLGALT2, COP1, COPB2, COPE, COPG1, COPS4, COPZ2, COQ10B, COQ8B, COQ9, CORO2B, COX18, CPD, CPE, CPNE8, CPQ, CPVL, CPXM1, CPXM2, CRABP2, CRAT, CRCP, CREB3L1, CREB5, CREM, CRLS1, CROCC, CRY2, CRYL1, CSF1, CSGALNACT1, CSNK1G3, CSRNP1, CST3, CSTB, CTBP1, CTC1, CTSA, CTSC, CTSF, CTSH, CTSK, CTSL, CTSZ, CTTNBP2NL, CTU1, CUTC, CWC27, CWF19L2, CXCL12, CXCL14, CXCL16, CXCL2, CYB561, CYB5A, CYB5D2, CYBRD1, CYCS, CYFIP1, CYP1B1, CYP20A1, CYP27A1, CYP2U1, CYP4B1, CYP4F12, CYS1, DAAM1, DAB2, DAGLB, DAPK1, DBN1, DCAF10, DCAF6, DCAF8, DCHS1, DCLK1, DCN, DCPS, DDA1, DDHD1, DDIT4, DDOST, DDX21, DDX31, DDX60L, DELE1, DENND4A, DENND5B, DERA, DGKD, DHCR7, DHRS3, DHX36, DHX37, DHX8, DIAPH1, DIO2, DIP2C, DIPK1A, DLST, DNAJA1, DNAJB1, DNAJB9, DNAJC15, DNAJC16, DNAJC18, DNAJC3, DNM1, DNMBP, DOCK9, DOK5, DOP1A, DOT1L, DPH2, DPP7, DPT, DPYSL3, DRG1, DSN1, DTNBP1, DTX3L, DUSP1, DUSP10, DUSP11, DUSP5, DVL1, DVL2, DYRK3, ECHDC2, ECPAS, EDEM2, EDRF1, EEF1AKMT3, EEIG1, EFEMP1, EFEMP2, EFNA1, EFNB1, EFR3A, EFS, EGFR, EGR1, EGR2, EGR3, EHD4, EIF1AX, EIF2S1, EIF3A, EIF3B, EIF4A1, EIF4A3, EIF4E3, EIF5A, ELK3, ELL, ELL2, ELOC, ELOVL5, ELP3, EMILIN1, EMILIN2, EML1, EML3, EMP1, ENO1, ENOSF1, ENTPD6, ENTR1, ENY2, EPB41L3, EPB41L5, EPHA3, EPHB2, EPS15L1, EPS8L2, ERAP2, ERBB2, ERBIN, ERGIC1, ERGIC3, ERICH1, ERLIN1, ERN1, ERRFI1, ERV3-1, ESR1, ESYT2, ETFRF1, ETHE1, ETV3, EVI5, EXOC3, EXOC8, EXOSC4, EXOSC7, EXPH5, EXT2, EXTL2, F10, F3, FAABTP, FABP3, FADS2, FAF2, FAH, FAHD2A, FAHD2B, FAIM2, FAM107A, FAM114A1, FAM120A, FAM13A, FAM168A, FAM171A1, FAM174C, FAM180A, FAM20A, FAM234A, FAM234B, FAM3C, FAM43B, FAR1, FASTKD5, FAT4, FBH1, FBLN1, FBLN2, FBLN5, FBN1, FBRS, FBXL7, FBXO33, FBXO6, FCGRT, FEM1C, FER, FGD5, FGF14, FGF2, FGF7, FGF9, FGFR1, FGL2, FHIP2B, FIBIN, FICD, FIGN, FKBP11, FKBP14, FKBP1C, FKBP7, FKBP9, FLNB, FLNC, FLRT2, FMNL2, FNDC3B, FNIP2, FOS, FOSB, FOSL1, FOSL2, FOXC1, FOXN3, FOXP2, FOXRED2, FRMD6, FSTL1, FTL, FTSJ3, FUCA2, FUOM, FYCO1, FYN, FZD4, FZD7, G3BP1, GABARAPL1, GABPB1, GABRE, GALC, GALK1, GALM, GALNT10, GALNT12, GALNT15, GALNT2, GAN, GAPVD1, GAR1, GAS1, GAS7, GASK1A, GASK1B, GATA6, GATAD2A, GATC, GBP1, GBP2, GBP4, GCDH, GCFC2, GDPGP1, GEM, GEMIN4, GEMIN5, GFPT2, GFRA1, GGT5, GJA1, GK5, GLA, GLB1L, GLI2, GLI3, GLT8D1, GLT8D2, GLUD1, GMEB1, GMFB, GMNN, GMPPA, GMPPB, GNL3, GNPNAT1, GNPTAB, GNPTG, GNS, GOLGA4, GOLGA5, GOLGA7, GOLM1, GPAT4, GPATCH2, GPN2, GPNMB, GPRC5A, GPRC5B, GPX4, GPX8, GREB1, GREM2, GRWD1, GSDME, GSK3A, GSN, GSTM3, GSTM5, GTF2B, GTF2H2, GTPBP1, GTPBP10, GULP1, GUSB, GXYLT2, H2AX, HAAO, HACD3, HAS1, HAS2, HAUS2, HBEGF, HCFC1, HDAC4, HDAC6, HDAC7, HDDC3, HDGF, HDGFL2, HDLBP, HEBP1, HEG1, HHIP, HIGD1A, HIPK3, HIVEP1, HIVEP2, HLA-A, HLA-B, HLA-DRA, HLA-DRB5, HM13, HMCN1, HMCN2, HNRNPF, HOMER3, HPCAL1, HRH1, HS6ST1, HSD11B2, HSD17B4, HSD17B7, HSD3B7, HSP90AA1, HSP90AB1, HSP90B1, HSPA12A, HSPA4, HSPA5, HSPA8, HSPA9, HSPB6, HSPB8, HSPBP1, HSPD1, HSPH1, HTATSF1, HTRA1, HTRA3, ICA1L, ID2, IDH1, IER2, IFI16, IFI35, IFIT1, IFITM1, IFNGR2, IFRD1, IFT22, IFT52, IFT88, IGDCC4, IGF1, IGFBP3, IGFBP4, IGFBP6, IGSF10, IKZF5, IL11RA, IL13RA1, IL15RA, IL16, IL17D, IL17RA, IL18, IL1R1, IL32, IL33, IL34, IL6, IL6R, IMPDH1, ING2, INO80C, INPP5E, INSIG1, INTS6, IPO13, IPO7, IQCB1, IQSEC1, IRAK4, IRF1, ISG20L2, ISLR, ISOC1, ITGA11, ITGA5, ITGAV, ITGB1BP1, ITGB8, ITM2A, ITM2B, ITPA, ITPKC, IWS1, JAM2, JAM3, JCAD, JMJD8, JPT1, JTB, JUN, JUNB, JUND, KANK1, KAT2B, KAT6A, KATNA1, KCMF1, KCNE4, KCNJ12, KCNK1, KCNK15, KCTD1, KCTD2, KCTD7, KDELR2, KDELR3, KDM2A, KDM4C, KDM5B, KDM6B, KDSR, KEAP1, KIAA0513, KIAA0930, KIAA1328, KIAA1755, KLF12, KLF2, KLF3, KLF4, KLF5, KLHL15, KLHL21, KLHL29, KLHL7, KLHL9, KPNA1, KPNA2, KPNA3, KRAS, KREMEN1, L3HYPDH, LAMA2, LAMB2, LAMP2, LARP1B, LARP6, LCAT, LDB2, LDHA, LDLRAD4, LEMD3, LEO1, LEPR, LGALS3, LGALS3BP, LHFPL2, LIF, LIFR, LIMA1, LIN52, LIN7C, LMAN1, LMNA, LMO3, LONP1, LONRF2, LONRF3, LOX, LOXL1, LPAR1, LPCAT3, LPIN1, LPIN2, LRBA, LRP1, LRRC17, LRRC41, LRRC42, LRRC59, LRRC75B, LRRK1, LRRN4CL, LRRTM2, LSM12, LSP1, LTBP1, LTBP3, LTBP4, LUM, LXN, LYRM7, LYST, MAD2L1BP, MAF, MAFB, MAFF, MAFG, MAL, MAN1A1, MAN1B1, MAN1C1, MAN2B1, MAN2B2, MAP1A, MAP2K1, MAP2K3, MAP3K5, MAP3K8, MAPDA, MAPK3, MAPK6, MAPKAPK2, MAPRE1, MARCHF3, MAST2, MAT2A, MATN2, MAX, MBP, MCL1, MCUB, MDN1, ME2, MEAK7, MED19, MED31, MEDAG, MEF2A, MEGF9, MEIS3, MEOX2, MEPCE, METRNL, METTL13, MFAP5, MGAT1, MGP, MGST1, MID1, MIDN, MINDY2, MITF, MLLT1, MLLT11, MLST8, MMP14, MMP19, MMP2, MMP23B, MN1, MNT, MORC3, MORC4, MOXD1, MPLKIP, MPP1, MPPE1, MPZL1, MR1, MRAS, MRC2, MRPL17, MRPL27, MRPL36, MRPL37, MRPL48, MSC, MSH3, MSL1, MSX1, MT1A, MT1G, MT1M, MT1X, MT2A, MTA2, MTAP, MTFR1L, MTHFD1L, MTIF2, MTREX, MUC12, MUL1, MVB12A, MVP, MX1, MXD1, MXRA5, MXRA7, MYBBP1A, MYC, MYDGF, MYOC, MZT2A, N4BP2L1, NAALADL2, NABP1, NABP2, NAF1, NAGLU, NAMPT, NANS, NAT10, NAT9, NAV1, NAV2, NAV3, NBL1, NCDN, NCOA4, NCOA7, NCOR2, NCS1, NDEL1, NDST1, NDUFAF7, NDUFAF8, NEDD4, NEGR1, NEK11, NEK6, NENF, NFATC1, NFATC2, NFE2L1, NFE2L2, NFIA, NFIB, NFIC, NFIL3, NFIX, NFKBIZ, NFYB, NGF, NHSL1, NIF3L1, NINJ1, NKAP, NKIRAS1, NME1, NME2, NMT2, NNMT, NOC2L, NOD1, NOL6, NOL8, NOLC1, NOP16, NOP2, NOP53, NOVA1, NOX4, NPIPA1, NPIPB11, NPIPB13, NPIPB15, NPM3, NPR1, NPRL2, NPTN, NPY1R, NQO1, NR4A1, NR4A2, NR4A3, NRF1, NRIP1, NRP1, NRSN2, NRXN2, NSDHL, NSMF, NSUN2, NT5C3A, NT5E, NTM, NUCB1, NUCB2, NUCLEOLIN, NUFIP2, NUMBL, NUP133, NUP153, NUP37, NUP88, NUP93, NXPH3, NYNRIN, OAF, OAS1, ODC1, ODF2, OGFOD3, OGN, OLFML1, OLFML3, OMA1, OMD, OPHN1, ORAI2, ORMDL3, OSBPL10, OSCP1, OSMR, OSR1, OSR2, OSTC, OTUD3, OTUD4, P2RX2, P3H1, P3H3, P3H4, P4HA1, PA2G4, PAK1, PAK1IP1, PAK2, PAK3, PALM, PAM, PAMR1, PANK3, PANX1, PAPLN, PAPPA, PARD3B, PARP16, PARVB, PBX1, PCBP2, PCBP4, PCDH9, PCNX2, PCOLCE, PCOLCE2, PCSK5, PCSK7, PDCD11, PDGFC, PDGFRA, PDGFRL, PDIA6, PDLIM4, PDP1, PDPN, PEA15, PEG3, PENK, PER2, PEX19, PEX3, PFKP, PGAP4, PGD, PGF, PGGT1B, PGM3, PGRMC1, PGRMC2, PHETA2, PHF13, PHGDH, PHLDA3, PHLDB1, PHLDB2, PHLDB3, PHTF1, PHYHIP, PI16, PID1, PIEZO1, PIEZO2, PIGC, PIGH, PIGK, PIGT, PIK3CA, PIM1, PIP4P1, PITHD1, PITPNC1, PJA1, PKDCC, PKN1, PKN2, PKNOX1, PLA2G2A, PLA2G4A, PLA2G5, PLAAT4, PLAT, PLAU, PLAUR, PLBD1, PLBD2, PLCD3, PLD2, PLD3, PLEC, PLEKHA6, PLEKHG4, PLEKHM2, PLIN2, PLK2, PLK3, PLP2, PLPP1, PLPP5, PLPPR2, PLRG1, PLSCR1, PLSCR4, PLTP, PLXNA1, PLXNA3, PLXNC1, PMM2, PMPCA, PMPCB, PNO1, PNRC1, POC1B, PODN, POLR1A, POLR2E, POLR2J3, POLR3D, POLR3G, POLRMT, POMGNT2, POU6F1, PPARA, PPL, PPOX, PPP1R15A, PPP1R15B, PPP2R2A, PPP3CA, PPP4R3B, PPP6R2, PPRC1, PRCP, PRDX4, PRDX5, PRICKLE2, PRKAA1, PRKAB1, PRKCSH, PRMT5, PRMT9, PRNP, PROCR, PROS1, PRPF19, PRPS1, PRR5, PRRC1, PRRG3, PRRX1, PRRX2, PRXL2A, PSAP, PSD3, PSKH1, PSME4, PTGER3, PTGER4, PTGES, PTGFR, PTGFRN, PTGIS, PTGS2, PTHLH, PTPN21, PTPRA, PTPRS, PTS, PTX3, PXDC1, PXN, PYCARD, PYCR1, PYGB, PYGL, QKI, QSOX1, QTRT1, RAB10, RAB22A, RAB27A, RAB28, RAB32, RAB3GAP1, RAB3IL1, RAB7B, RAB8B, RABEP2, RABIF, RABL3, RADIL, RAI2, RALGAPA1, RALGAPB, RAMP2, RANBP6, RAP2B, RAP2C, RARG, RARRES1, RASSF2, RBBP6, RBBP8, RBM14, RBP1, RBP5, RBSN, RCN3, RDH10, RECK, REL, RELB, REPIN1, RERE, RETREG3, RETSAT, REV1, REXO2, RFK, RFTN2, RFX1, RFX2, RGMA, RGMB, RGPD8, RGS10, RGS2, RHOBTB1, RIN1, RIPOR1, RLF, RMC1, RMDN3, RMND1, RMND5B, RNASET2, RNF121, RNF13, RNF19A, RNF212, RNF217, RNH1, ROBO3, RORA, RPA3, RPL17, RPL22, RPL22L1, RPL36A, RPL36AL, RPL7A, RPP14, RPP25, RPP40, RPS25, RPS6KA5, RPS6KB1, RPUSD4, RRM1, RRP12, RRP36, RRP8, RRP9, RSL24D1, RSPO3, RSPRY1, RTCA, RTL1, RTN3, RTN4, RUBCNL, RUFY3, RUNDC1, RUVBL1, RUVBL2, S100A10, S100A11, S100A13, S100A4, S100A6, S1PR2, S1PR3, SAMD11, SAMHD1, SAMM50, SANBR, SC5D, SCAMP1, SCAP, SCARA5, SCARB1, SCCPDH, SCN1B, SCN2B, SCO1, SCPEP1, SCRN1, SCRN2, SDCBP, SDCCAG8, SDF2L1, SDF4, SEC23B, SEC24D, SEC31A, SEC61A1, SEC63, SECTM1, SEMA3B, SEMA3C, SEMA3D, SEMA4A, SEMA6A, SERP1, SERPINA3, SERPINE2, SERPINF1, SERPING1, SERTAD1, SERTAD3, SESN3, SESTD1, SFRP1, SFRP2, SFRP4, SFXN1, SGCG, SGK1, SGK3, SGMS2, SH2D4A, SH3BGRL3, SH3BP4, SH3BP5, SH3GL1, SH3GLB1, SH3PXD2B, SHC3, SHE, SHMT2, SIAH2, SIDT2, SIKE1, SIL1, SIRAL2, SIRPA, SIRT1, SIX1, SKI, SKIL, SLC11A2, SLC16A2, SLC16A4, SLC16A7, SLC16A9, SLC19A2, SLC1A7, SLC20A1, SLC20A2, SLC24A1, SLC25A12, SLC25A23, SLC25A28, SLC25A43, SLC25A44, SLC26A2, SLC29A1, SLC2A10, SLC30A6, SLC35A3, SLC35B4, SLC35C1, SLC35D2, SLC35G2, SLC37A3, SLC39A10, SLC39A14, SLC41A1, SLC41A2, SLC43A3, SLC61A1, SLC66A1, SLC66A3, SLC7A1, SLC7A6, SLC9A8, SLC9A9, SLC9B2, SLFN11, SLFN5, SLIT2, SLITRK3, SLK, SLPI, SMARCA2, SMARCD2, SMCHD1, SMG6, SMG9, SMIM14, SMIM8, SMOC2, SMS, SMUG1, SMURF2, SMYD5, SND1, SNED1, SNIP1, SNTB2, SNUPN, SNX12, SNX21, SNX27, SNX33, SNX9, SOAT1, SOBP, SOCS1, SOCS3, SOD2, SOWAHC, SP1, SPACA6, SPAG9, SPATA13, SPATA20, SPATA6, SPATA7, SPCS3, SPG11, SPHK1, SPOCK1, SPON1, SPON2, SPPL2A, SPRING1, SPSB1, SPTAN1, SPTBN1, SPTLC2, SPTLC3, SQSTM1, SREBF1, SRGAP2, SRM, SRP19, SRPK1, SRPRB, SRPX, SRPX2, SS18L2, SSC5D, SSPN, SSR2, SSR3, ST3GAL1, ST3GAL4, ST3GAL5, STARD10, STAT3, STAU1, STEAP1, STEAP2, STEAP4, STIM1, STIM2, STK35, STK40, STMN3, STMP1, STN1, STON2, STRN4, STXBP6, SUCO, SUFU, SUGT1, SULF1, SULF2, SULT1A1, SULT1A2, SUMF2, SUPT6H, SUZ12, SVEP1, SYBU, SYNE3, SYNGR1, TAF1, TAF13, TAF1D, TAF6, TANC2, TAOK1, TAPBPL, TASOR2, TBC1D16, TBC1D24, TBL2, TBL3, TCF12, TCN2, TCTN1, TCTN3, TECR, TEDC1, TEP1, TET2, TEX10, TEX261, TEX30, TFB2M, TFG, TFPI, TFPI2, TFRC, TGFB3, TGFBR1, TGFBR2, THAP12, THAP2, THAP4, THBD, THBS2, THBS3, THSD4, THY1, TIAM1, TICAM1, TIMM13, TIMM21, TIMM23B, TIMP1, TIMP2, TIPARP, TIPE3, TKFC, TLCD3A, TLNRD1, TLR4, TLR5, TMA7, TMBIM4, TMCO4, TMED3, TMED5, TMED7, TMEM101, TMEM108, TMEM119, TMEM120B, TMEM132C, TMEM176A, TMEM176B, TMEM184B, TMEM185B, TMEM200B, TMEM233, TMEM237, TMEM248, TMEM263, TMEM38A, TMEM39A, TMEM45A, TMEM70, TMEM88, TMEM9, TMEM9B, TMLHE, TMSB10, TMT1A, TMTC1, TMX4, TNFAIP2, TNFAIP6, TNFRSF12A, TNFRSF1B, TNFSF10, TNFSF13, TNFSF13B, TNFSF14, TNKS2, TNRC6B, TNRC6C, TNXB, TOGARAM1, TOM1, TOMM40, TOR2A, TP53BP1, TP53I3, TPGS2, TPST1, TRA2B, TRAF3, TRAM1, TRAM2, TRAPPC11, TRAPPC8, TRIB1, TRIM2, TRIM22, TRIM37, TRIO, TRIOBP, TRIP10, TRIT1, TRMT61A, TRNT1, TRPM7, TSC1, TSC22D2, TSHZ2, TSHZ3, TSKU, TSLIG2, TSPAN4, TSPAN9, TSPYL5, TSTD2, TTC28, TTC3, TTC8, TTL, TUB, TUBA1C, TUBB2B, TUBB6, TUBGCP4, TULP4, TVP23A, TWIST2, TXLNA, TXLNG, TXN, TXNL4A, TXNRD1, TYMP, TYW1, U2AF1L4, UAP1, UBA5, UBA7, UBC, UBE2D1, UBE2D3, UBE2J1, UBE3C, UBE4A, UBIAD1, UBL3, UBN1, UBOX5, UBR1, UBR5, UBTD1, UBXN6, UBXN8, UCHL1, UFM1, UFSP2, UGCG, UGDH, UGGT1, UGP2, UMPS, UNG, URB2, UROD, UROS, USP1, USP25, USP42, USP48, USP53, USPL1, UST, UTP18, UTP25, UVSSA, VANGL1, VAT1, VCAN, VCF2, VEGFA, VEGFB, VIT, VLDLR, VPS13B, VPS16, VPS37B, VSIR, WARS1, WARS2, WASF1, WASF3, WDR37, WDR41, WDR6, WDR70, WDR75, WDR81, WEE1, WNT10B, WNT2B, WNT5B, WRN, WWC2, WWC3, WWP1, WWTR1, XBP1, XPNPEP1, XPNPEP2, XPO7, XPOT, XXYLT1, XYLT2, YBX1, YBX3, YEATS2, YEATS4, YIF1B, YIPF2, YIPF5, YME1L1, YTHDC2, YWHAG, YY1AP1, ZBTB25, ZBTB41, ZBTB7C, ZBTB8A, ZC3H12A, ZC3H4, ZC3HAV1, ZCCHC7, ZDHHC21, ZDHHC9, ZEB1, ZFAND3, ZFP36, ZFP36L1, ZFP36L2, ZFPM2, ZFYVE16, ZFYVE27, ZFYVE9, ZHX2, ZMIZ2, ZNF12, ZNF141, ZNF146, ZNF217, ZNF25, ZNF281, ZNF331, ZNF346, ZNF385A, ZNF385B, ZNF395, ZNF410, ZNF423, ZNF431, ZNF460, ZNF493, ZNF521, ZNF529, ZNF600, ZNF622, ZNF629, ZNF639, ZNF76, ZNF766, ZNF771, ZNF821, ZNF846, ZNF862, ZPR1, ZSCAN21, ZSWIM8, ZXDB, ZYG11B
Column: NIHMS1624031-supplement-1624031_Supp_Tab4.xlsx-Cluster_29_SS2-Adventitial_Fibroblast
Caption: SCN7A and glutamate receptor GRIA1 suggest alveolar fibroblasts are excitable cells with glutamatergic input (**Supplementary Table 4**)

Genes (409): A2M, AASS, ABCA6, ABCA8, ABHD5, ABI3BP, ACP5, ADAM17, ADAM9, ADAMTS2, ADAMTS8, ADARB1, ADH1B, ADM, AFDN, AGTRAP, AKAP13, AKAP9, AKIRIN2, ALDH1A1, AMOTL2, ANG, ANGPT1, ANGPTL4, ANO1, ANTXR2, ANXA1, AOC3, APLP2, ARGLU1, ARHGAP20, ARL4D, ARL6IP5, ARSI, ARVCF, ASPA, ATF3, ATP1A1, ATP2B1, ATP6V1B2, BAG2, BAMBI, BIRC3, BLVRB, BMP4, BMP5, BNIP3, BOK, C1R, C1S, C1orf198, C5orf15, C7, CAB39L, CACUL1, CAMK2N1, CARHSP1, CASP12, CASP4, CAVIN2, CCBE1, CCDC102B, CCDC8, CCL2, CCN1, CCN2, CD14, CD36, CD44, CD82, CD8A, CDH11, CDH13, CDKN1C, CDO1, CELF2, CEP126, CERS2, CES1, CFAP20, CFD, CHIC2, CHPF, CHRDL1, CIBAR1, CITED2, CLEC2B, CMKLR1, CNN2, COL13A1, COL6A1, COL6A2, COL6A3, COL6A6, COL8A1, COLEC12, COMT, CSTA, CTSC, CYB5A, CYP27A1, CYP3A5, CYP4B1, CYP7B1, DAAM1, DAB2, DCN, DDX17, DEPP1, DHRS3, DKK3, DNAJC1, DNALI1, DOCK4, DPT, DPYSL3, DST, DUSP1, DUSP6, DYNC2LI1, EDNRA, EFCC1, EFHC1, EFNB1, ELMO1, ELN, EMID1, EMILIN1, EMP1, EMP2, ENG, ENPEP, ENPP2, EPB41L2, EPHB6, EPHX1, ETV1, F11R, FAM3C, FAP, FAS, FBLN1, FBLN5, FBP1, FEZ1, FGF7, FGFR4, FHL1, FHOD1, FIBIN, FILIP1, FMO2, FMO3, FN1, FOS, FOXO3, FSTL3, FXYD6, G0S2, GADD45B, GALM, GBP1, GDF10, GFOD1, GJA5, GLUL, GPC3, GPM6B, GRIA1, GRINA, GSTM5, GYPC, HBEGF, HEG1, HERPUD1, HGF, HIVEP3, HM13, HMCN1, HMGN2, HNRNPLL, HSD11B1, HSPB3, HSPB8, HTRA3, ICAM1, IGSF10, IL15RA, IL16, IL6ST, INMT, IP6K2, IRF2BP2, IRS2, ISLR, ITGA2, ITGA8, ITGBL1, ITIH5, JUN, KANK4, KAZN, KCNK6, KCNS3, KIFC3, KLF6, LACTB, LAMA4, LAMC1, LBH, LEFTY2, LGMN, LIFR, LIMA1, LIMCH1, LIMS1, LITAF, LMAN1, LMCD1, LMO4, LOXL1, LPAR6, LPL, LRP1, LRRN3, LSAMP, LTBP2, LTBP4, LUC7L3, LUM, MACF1, MAFB, MAL, MAMDC2, MAOA, MAOB, MAP2K3, MARCKS, MCOLN2, MCOLN3, MCUR1, MDFI, MDK, MEOX2, MFAP4, MGP, MLXIP, MME, MMP19, MMP2, MOXD1, MRC2, MXRA8, MYADM, MYH10, NABP1, NAV2, NCAM2, NEBL, NEDD9, NFIC, NKD2, NPNT, NRP1, NTNG1, NUAK1, OLFML1, OLFML3, P4HA2, PALLD, PAPSS2, PDGFRA, PDLIM2, PEAK1, PEMT, PER2, PGAP2, PGAP4, PGM3, PHACTR2, PIEZO2, PIK3IP1, PKN2, PLA2G5, PLEKHA5, PLEKHH2, PLK3, PLPP1, PLPP3, PLTP, PLXDC2, PMP22, PNISR, PPFIBP1, PPM1K, PPP1R15A, PRELP, PRG4, PTGDS, PTGER4, PTGIR, PTGS2, PTPRS, PTX3, QSOX1, RAPH1, RARRES2, RCAN1, RGCC, RGS3, RHBDD2, RNASE4, RNASET2, ROBO2, RSPO1, RSPO4, S100A10, S100A13, S100A16, S100A4, S1PR2, SAMHD1, SAT1, SCN7A, SDCBP, SEC62, SELENOP, SERINC5, SERPINA3, SERPINB9, SERPINE1, SERPING1, SGCD, SGCG, SH3D19, SH3PXD2A, SKIL, SLC1A5, SLC29A1, SLC35A1, SLC38A2, SLC38A5, SLC39A1, SLC40A1, SLC44A1, SLC51B, SLIT2, SLIT3, SMPD1, SNCA, SOD2, SPINT2, SPTBN1, SRGAP1, SRGN, ST3GAL4, ST8SIA1, STEAP2, STK17B, SVEP1, SYNE1, TAGLN2, TANK, TCF21, TCIM, TECR, TGM2, TIMP3, TM2D2, TMEM108, TMEM119, TMEM138, TMEM176A, TMEM176B, TMEM35B, TMEM37, TMEM43, TMEM9, TMT1A, TNFAIP2, TNFAIP6, TNFRSF12A, TNFRSF1A, TPCN1, TPM3, TRIM47, TRIP10, TSC22D3, TSPAN3, TSPAN4, TSPAN9, TTC14, UACA, UCP2, ULK4, USP53, VEGFC, VGLL3, VGLL4, VLDLR, VSIR, VWA5A, WNT2, WSB1, ZDHHC14, ZFP36, ZFP36L2, ZNF106, ZYX
Column: NIHMS1624031-supplement-1624031_Supp_Tab4.xlsx-Cluster_30-Alveolar_Fibroblast
Caption: SCN7A and glutamate receptor GRIA1 suggest alveolar fibroblasts are excitable cells with glutamatergic input (**Supplementary Table 4**)

Paper: PMC7704697 (part 15 of 30)
